Source: Rummagene, which extracts columns of genes from supplementary tables. Genes are given as human symbols even where the study used another organism, and not in the table's order.

Genes (5): MMP1, SECTM1, CDCA7, CDK1, GAPDH
Column: ACEL-23-e14247-s001.docx-2-MKI67

Paper: PMC11464118
